Gene lists read by software from the paper's tables and supplementary files (Rummagene). Names were converted to human gene symbols, whatever the organism studied; row order is not kept.

Genes (25): FBXL17, TCHP, PTGDS, TRAPPC3L, SEC31A, RSPH6A, NEDD4L, SMAP1, GSTA1, TRABD, TTLL8, RIN2, GSN, CADM1, WWOX, ENTPD6, GRB10, SLC8A3, PKP2, ARHGAP35, MYO16, TSSK1B, ADGRL3, ZNF71, GPRASP1
Column: nihms-2117496.nxml-Table_2-Gene_Symbol

Genes (18): TTC7B, MYO18B, NFATC1, GHR, FOXN3, ITGA7, TMEM131L, TMEM204, ACKR5, DLEU7, MAN2A1, GSTA1, INKA1, VAV2, EFCAB11, TMEM132C, MGRN1, PLXND1
Column: nihms-2117496.nxml-Table_3-Gene_Symbol

Genes (1154): NCF1, RHOJ, SEC16A, NBEAL1, CMC1, UBE2E1, GJA4, CLCN3, SLC35F1, ACAP3, MEMO1, PSTPIP1, PTP4A3, IGLON5, LRRN2, NRP1, EML4, TRAF5, TGFBR2, SPECC1, BCL11A, MFNG, EVL, GGA1, PDSS2, ITGA2, AMBP, ARHGAP23, MATN2, PHKA1, GRIK4, PRDM16, FOXP3, STPG2, ADCY5, STK10, GALNT2, DISC1, AFDN, RIMS1, KCNC4, GALR2, ORAI2, B3GNT3, ELF4, GHR, KLHL25, NFATC2, CLEC5A, CNGB3, CCBE1, RAB12, GNG7, DDAH1, CHST2, PPP1CB, TRPM6, CAMK1, MAK, ST3GAL6, EIF4G3, DRD2, TTLL1, FOXO1, TTC7B, DENND1B, BMP5, CDHR1, BRSK2, SERAC1, ZNF518B, PARD3, LAMA4, BCL6, PPP2R5C, GAR1, GPC5, KIFC3, KIF26A, MICALL2, KANK4, ZNF385D, NONO, NCSTN, SYTL2, STX3, TCN2, S100A8, PACSIN2, PYCR2, WDFY3, ALKBH4, PANX1, CHIC1, FBXO41, ANXA3, IFT122, MALRD1, SMYD2, COG8, BAIAP2L1, AP1M1, GRID2, ARID5B, ITPRID2, CMTM6, TMCC3, ZNRF1, MSI2, IKBKE, ZC3H4, STAB1, CCR9, FGR, DISP3, CES3, RALGDS, EGFL7, AP1B1, ASAP1, THNSL1, ZBTB46, GALNT18, UHMK1, TMIGD3, SLC22A23, CBFA2T3, UHRF1, LRRC70, PREP, PLEKHA6, COL13A1, BAZ2B, PLCB1, CPNE4, CASQ2, ROBO4, SNX8, TTLL8, MYRIP, C7, MREG, SRCIN1, AJAP1, MYMK, TALDO1, MAPK1, INPP5D, ZNF423, LMBR1, ZMIZ1, TNFRSF11A, SNX29, UBA7, MYOZ2, AK7, MYH14, LCP2, EXOSC10, PAQR5, B3GALT1, GPR45, MYH9, FMN1, RBFOX2, CRISP1, KIAA0232, TEX36, CNTNAP2, SARDH, SLC25A26, MORF4L2, CDC50A, ACSL4, PRKN, TSPAN9, RXRA, SH3RF1, ADAM12, RAB3GAP2, NEDD4L, RAPGEF1, MAN1C1, TLR2, CLYBL, MAP3K15, PLEKHO2, SORBS3, CYTH3, PIK3C2B, FNIP1, CMTM7, CALN1, IDH3G, ATP10B, SSTR5, ATP6AP2, SUSD6, LRIT1, HNF4A, ETS1, ZFAT, VOPP1, STAG2, TET2, NEK7, SLC15A3, RBMS3, VEPH1, GDPD5, STN1, PHLPP1, BANK1, RARB, FIG4, ABLIM3, CACNG3, SLC37A1, RASL10A, TNFRSF1B, ASCC3, DENND3, ARHGEF10, IL3RA, PCBP3, TSHZ2, PON3, CSTF2, SGCE, U2AF1, APMAP, GRIK3, TACR3, DNMT3A, TMEFF2, GRK5, SLC1A4, LONRF3, TNRC6B, TBC1D5, MEI4, PTPRT, CDC42EP4, RBFOX1, INHBB, MILR1, GCG, ZYG11B, PPM1F, KL, VPS13B, TIAM1, CDK2AP1, ANO4, CELF2, KHDRBS2, EMILIN2, RYR3, PLCL2, TEK, ADD3, UXT, TOX, ARHGAP24, PACRG, MED15, NALCN, ENG, CNR2, PTPRM, AGBL1, TPH2, IMMP2L, ITGA7, GRAMD1B, HUWE1, KLHL33, TSHZ1, KCNIP4, CRB2, NR2C2, VAV3, GABRA4, TBC1D2B, ELMOD3, RIMS4, F8, RPS6KA1, ANO1, MTMR2, WBP2, CACNB2, AMIGO2, NFATC1, GNA12, ARHGAP27, EVC, IL1RAPL2, PIK3R1, SELPLG, SHE, AGK, ARPC1B, BCAS4, DOCK5, INTS7, UBASH3B, FHOD3, RNF216, ARSH, GABRB1, WDR25, PPP2R2B, CPE, NOS2, MAN2A1, RPS7, STXBP1, SNX2, EVC2, CYFIP1, PPL, ENPP7, STAM, COLQ, USH2A, HDAC4, EDIL3, RHPN1, OSTF1, PTGER4, OSR2, SGCZ, ZRANB1, GPR37, CSMD1, PROM1, RORA, NR2F2, RRP15, GPR132, SH3TC1, ZC3H7A, ANKRD33B, PLAC9, TMEM131L, CD300LG, CYP2E1, MARK2, PLCB4, PTPRC, ABHD15, TATDN1, PLXNA4, ATP9B, RBMS1, RASSF5, FAM53B, PAX3, ITGA9, DTNBP1, DOLPP1, NRROS, ITPK1, GPR139, CAPZB, INTS3, SLC22A1, KLHDC8A, RIPOR3, USP25, TIE1, ARSB, PLEKHA5, PIEZO1, TRIM7, TLNRD1, SH3RF2, RGL1, POFUT3, SRGAP1, LMTK1, PLOD1, RAPGEF2, MAMLD1, CDH13, PALLD, MARK1, XRCC1, FGF21, TMEM204, NR3C1, PPM1L, LYZL6, PTPRN2, SHB, STOM, NAV3, MORN5, HMOX2, FBXO38, HLF, CTNNA3, CA14, SCTR, AFAP1L2, SPATA21, TSPOAP1, LMBRD1, ASB2, PACS1, USP36, FRMD3, DNASE2B, FLI1, WIPF1, MXD4, RAB11FIP3, EFCAB11, RPTOR, TMEM132C, MRPS6, PAK6, PAG1, TNS3, RAPGEF5, GCLC, SNTB1, NOTCH1, ZBTB45, CHRM3, SLC4A1AP, DLC1, FASTKD4, IL1RAPL1, CAPN2, NBEAL2, NRDC, FLT1, AGMO, STK32B, FAM13A, RNF112, SEMA6A, LLGL2, MAP2K6, DNER, VPS54, NCOR2, SOX7, LHFPL2, COTL1, OSBPL10, FHIT, BBS9, RAB35, DEFB134, PCDH15, INPP5F, FOXP4, SETDB2, SNX5, RGS3, RIN2, AGPAT2, ECM1, CCDC167, GPAM, URB1, SREBF2, ST3GAL2, RARG, GPAT4, IL10RB, NT5DC2, SIPA1L2, LOXL1, PLPP4, ZDHHC14, GALNT14, CELF4, PHLDB2, XKR4, OTUD5, ZBTB38, PKHD1L1, SPTBN1, SLC9A9, DIRAS2, CDYL2, IMPA2, TMEM181, PTPN14, BMPER, ITGB1, CAVIN2, CUBN, ITGA11, CNTRL, FAM178B, ACTR2, PGRMC2, ARHGAP31, KLHL6, DPP6, MAP1S, FADS2, MBNL2, SUSD4, RHOF, PALD1, STK40, TMEM131, ERG, LIFR, SAMD12, ISM1, SMAD6, COL18A1, PRKAB1, HDAC9, DUSP4, LTBP2, CORO1C, LRRC4C, GAS7, ST8SIA5, IL34, MTHFD1, MYO18B, SIK3, RCAN2, MPP7, SH2D4A, PPA2, PPFIA1, HS6ST1, FGF13, COLEC11, NLRC5, FAM199X, DOCK10, PTPRU, ACO2, SLC7A1, STPG4, KDM2B, SLC9B2, KDELR2, LPGAT1, NHSL2, CDH2, COL6A5, MYO7A, EBF1, ECE1, GMDS, EMP3, EEFSEC, TMEM44, MYBPH, PLCXD3, KIAA1549, SMURF1, RASSF4, TBCK, APLNR, MYT1L, ASAP2, INF2, GPATCH2, SLC15A1, LDB2, NHLRC1, CTNNAL1, PRKRIP1, HPCAL1, BCL2L11, KSR2, PPP1R13L, DCPS, PLEKHO1, NTM, LRFN2, PPP1R13B, EPS15L1, TDRD9, LDHD, SH3PXD2B, TPCN1, GPR146, AFF1, PRKCH, PAPPA, ACAP1, ELK3, MS4A1, BCORL1, ARRB1, LRPPRC, TBC1D4, BTBD19, VAX2, SH2D7, GPKOW, EMILIN1, CHST15, MECR, GTF2A1L, VAV2, CACNA1D, RNF139, PPP6R3, PRKCE, ANKRD44, SEC14L1, TTYH2, HOXB6, TBX3, ITPR1, TRIO, NXPH1, KAT14, UBP1, FBXL18, NHEJ1, GABRA2, OSBPL1A, CD86, PEG3, PDE10A, RNF130, ABL1, ADAMTS20, JADE2, SEMA4F, MAP7D1, GFOD1, PPP1R3B, NAV1, TMEM117, SMUG1, SLCO5A1, GNGT2, KLHL26, BAHCC1, STON2, NELL1, KIRREL3, TMCO4, ABCG5, SH2D3C, SLC22A7, GRM8, NKAIN2, ITPKB, ANO2, ITSN1, TMEM184B, TAF1, GLRX, KCNQ1, COL4A2, TACR1, PHOSPHO1, CTDSPL, ACAD9, SORCS2, CCR5, HHAT, AGT, VGLL4, HECW2, XPNPEP1, ZHX3, TTLL11, NFASC, FRMD4A, HCFC1, CEP112, GSTCD, LMOD2, PSD3, SPOP, IFFO2, TBXA2R, PTPN5, HIPK2, LPIN2, CCDC149, TEAD1, IQSEC2, KAT2B, TMEM128, GASK1B, TACC1, NCS1, SYN1, GSN, EHBP1, TP53BP1, IQCE, MAEA, SORCS3, GPR153, MPIG6B, B3GAT3, ST6GALNAC3, ABCA10, CSRP1, ZEB1, SAP30BP, TLL1, DIPK1C, WSCD2, QKI, ZFYVE28, SLC6A6, CNKSR3, RGS7, HSPA12A, MAP3K11, MACROD2, XRN1, TNFRSF19, HS3ST3A1, TFRC, CCDC93, SLC29A1, ANKRD13B, TPST2, MYLK, HSPG2, ASAP3, TTC22, POU2F1, COL6A6, SLC6A17, ERC2, GPNMB, CDK14, CCDC27, SH3PXD2A, FMNL1, DLL4, MYRFL, EXD3, NWD2, SASH1, KCNK2, SCUBE3, SLC4A7, GREB1, TENT4A, DUSP3, RFFL, CNBP, VSIR, MLYCD, DLG2, CORIN, SNUPN, HTT, PEMT, THBS1, PARVB, PLCG1, LRRC8D, RASA3, LSP1, PTAR1, LGALS8, FANK1, SYT2, RYK, RBFOX3, RASGRP3, CRYBG2, GPM6A, TULP3, LDLRAD3, DLEU7, SEMA7A, MBP, MOB2, GRK2, LPAR1, DST, STARD5, ELOVL5, ST6GAL2, SPP2, PXK, EDA2R, LYRM4, SAMM50, SEMA5A, VPS37B, MCTP1, HPD, CD82, CADPS, TSC22D3, RAD50, MMRN2, SMAD3, ATP2C2, CDH8, JPH2, PADI4, SLC30A10, SORCS1, RBPJL, IKBKB, BMPR1A, DYSF, VIPR2, ARPC1A, ESRRG, SDK2, CELF1, LRFN5, KIAA1217, TCF7L1, ITGB3, BNIP3L, INKA1, CARMIL2, SLC43A1, CTIF, IQANK1, ASIC1, HSH2D, NSMCE1, POLR2A, F2, TTC28, FER, TRPS1, CD5, KCNQ5, ARHGAP30, ANK3, LRCH3, NEK3, PHF21B, LAPTM5, SLC38A7, ADGRD1, ITPR3, KIF20B, SCN4A, PLEKHG5, SCUBE1, KCNIP1, LMOD1, S1PR1, SLC24A4, PDE6C, STOML3, SGMS1, LPAR5, TOLLIP, RNASEH2C, SPATA13, PPEF1, CRP, ADAM18, NRP2, MAP4K5, BATF, DNAH9, FBXL7, VAC14, GLRB, BNIP2, ST8SIA6, SLC43A2, PDGFRB, RD3, SLA, GRM5, CTNNA2, DDR2, HEPH, ROBO1, ARID1B, HOMER2, NRG3, NDST1, TMEM178A, B4GALT5, CPSF4, CSAD, SNCA, CSGALNACT1, PTPA, MAPRE2, CSMD2, HPDL, ACACA, TENM2, RASGRF2, WHRN, ZEB2, HSD17B11, TAF2, RNF2, SEMA3F, KATNAL2, ANGPT2, SLIT2, PALM, IGF2, MKNK1, NFAM1, EFCC1, HTR7, LDLR, TREX1, NAV2, PTPRO, BBOF1, KBTBD11, KCNQ3, PTPRF, TPR, EPN2, QDPR, TXNL4B, CD93, MAGI3, DLGAP1, USP7, CABLES1, ELK1, NARF, RIPOR2, HS3ST4, IRF2, GRM7, FSTL5, RAB5C, PCDH11X, DOP1A, LBP, ACKR5, DCAF1, ADTRP, CNTN3, MAPK10, OSBPL9, HS6ST3, COL17A1, ARHGEF2, DGKZ, FAM78A, IKZF1, MED20, ARHGAP18, SYT14, TMPRSS7, TNR, GRIK5, FOXN3, RPS6KA5, AHR, TNS1, OLFM3, RFX8, NSD3, SHISA4, CREBBP, MTUS1, TBC1D14, LIMS2, NLRP6, JUP, PRDM5, ZC3H12D, TNRC6C, CDC45, TESMIN, RCSD1, CDYL, IPO9, PKDCC, BRINP2, SYNPO2, FHL3, CLIP1, AMOTL1, SMG6, PLXDC2, DTX4, KCNK10, RIN3, SCARF1, ZMAT4, RHOBTB1, MGAT5, TRAK1, PLEKHM3, STAB2, RBPMS, GSTA1, PLXND1, SLC2A13, ZCCHC14, UAP1, RGN, TNFRSF1A, ACACB, PRRC2B, ANKS1A, PTCD3, SLC15A4, NIM1K, MRRF, EXOC3L1, RAC2, WWOX, MRPL24, PIP5K1C, EZH2, NCOR1, NEDD9, MAPK1IP1L, PLEKHM1, TRABD2B, GATA4, SGPP2, HSPA4, SH3D19, F10, LDAH, TMEM140, CSF1, AGAP1, PTH1R, BCL2, GRIA3, DROSHA, ABR, SNED1, DMD, THADA, TSEN2, TTC7A, UCKL1, NOL4L, UNC13D, BOLA3, C2CD4C, PGS1, INPP5A, CDH12, DENND5B, FCHO1, PRKCB, EFCAB13, POLA2, KCTD12, ELAC2, CDC14A, TCF7L2, CPLX1, DENND2A, LRRN4, TMED6, NCALD, CCDC60, RALYL, CPNE2, FBXW7, SLC44A5, MKI67, TINAGL1, GRB10, P2RY12, ARMC8, TYR, FOXP1, PRKCA, NFIX, MNAT1, SPRED2, TRIM3, DEPTOR, SRGN, SHANK2, ARHGAP42, MYO9B, KIF16B, LRP1B, ZFPM1, DCHS2, BRF1, DOCK1, RPS6KA2, MBD2, CMTM8, IL6R, UACA, ALB, COL4A1, DOC2B, CACTIN, KIF5C, NUAK1, KCND3, PRKAR1B, OPCML, VPS26C, KIAA1671, MPRIP, SPAG16, ADCY7, CCNY, ENPP2, RHBDL2, RFTN1, POLR1A, ARSG, ESPN, COL14A1, SLC7A7, MYL1, RNF144A, SPRYD3, DIAPH2, ZNF648, EML1, KCNH8, ACOX2, PLD5, ARHGAP35, WDR27, PXN, BCL3, PLXNA2, SERPIND1, SLC2A9, MYO1B, PLCL1, HRCT1, ADAM23, TBX15, NMT1, MGRN1, PLEKHA2, KCND2, EPAS1, TBXAS1
Column: NIHMS2117496-supplement-Supplementary_Table_S6.csv--genes

Genes (2246): TMX3, ITGA2, MN1, MAPKAPK3, QSOX1, INPP4B, OXR1, KIAA0825, GYS2, DLC1, SPTLC1, ACADS, KAZN, SECISBP2L, STK38L, COL12A1, IGFBP7, ITPKC, MEIKIN, TF, NBEAL1, PFKM, IKBKB, KCNJ3, ARHGAP45, SSBP4, ADAMTS9, EMILIN1, MRPL37, FBP2, HDAC4, ARHGEF3, TBXT, UBAP1, ARHGAP18, CAMKK1, RIPPLY3, RPE, ABCA13, GPR39, DAB1, GGACT, MTCL2, ADAMTS17, CDH20, MPZL1, CDON, IGSF21, ELAPOR2, SYBU, SLC2A9, RBMS3, RBM33, AFF1, PICALM, TENM2, MAGI2, FAM184A, PLCL2, RPS6KL1, SPOCK1, EBF2, CLSTN2, RABGAP1L, PADI3, ELMO2, NCS1, TNFSF13B, SPATA17, MYO1C, SYNE2, SIDT1, SLC9A9, WARS1, PHLPP1, IQCK, LAMC3, CCSER1, STPG4, FAM3D, CADM1, ROBO1, TM2D1, COL4A2, NCAN, EBPL, ATP13A5, CCDC81, ABCC12, LHFPL5, JMJD1C, USH1C, MAFF, GUCY2F, TTYH3, TGFBR3, SLC25A42, SLC4A4, CEP95, TMEM185B, TTC22, CACNG6, STXBP6, MGAT5, AFF3, SCFD2, KIAA1671, CPXM2, CCDC85A, MECP2, MSI2, UBE2QL1, HS3ST4, LARGE1, ANK2, CYP2E1, BBX, PIK3C2G, RPL15, CCDC102B, AGPS, FGD2, INKA1, ADCY8, PPM1F, CLNK, ST18, SGCD, FAM13A, TNRC6B, CYTH1, DCLK2, CDCA7L, COL5A1, KLHL1, SLC38A12, TMEM132D, TRIO, ATP2B1, TUBB1, RAD50, RASAL1, STK32B, DPP6, DNASE2B, DOCK5, CORO2B, SULT1C2, PPFIBP1, JAM3, GARS1, GRID1, EDA2R, SMAD6, TSPOAP1, ATXN1, FARP2, RASA3, ANKRD50, DDIT4L, AGAP1, XKR4, NOS3, ELP4, ADGRL3, DRAM1, HOMER1, DECR1, PANK3, KIF5C, TMEM204, TP53I11, RREB1, TTC38, ALPL, IMPG1, ZNF71, AUH, AQP7, POU6F2, COLEC12, MTURN, NCOR2, SEMA7A, SRPX2, MAN2A1, DCC, TRABD2B, KIRREL3, HMCN1, SLC47A2, CHL1, STK17A, TADA2B, CHST11, CFAP77, CPQ, DNAH6, BEND3, TMEM161A, XPO4, ANXA7, TEX11, FAM78B, RAD23B, SREBF2, GTF2IRD1, RPTOR, MED17, VWF, ARAP2, STX8, DENND2B, MGAT4C, DHX34, STK10, RNF152, GRIN2A, ERC2, MAP2K5, NPR3, KCNQ1, SLC27A6, ST3GAL4, USP35, XYLT1, LRRC7, CPVL, DGKB, SMIM11, MTHFD1L, IFT122, ZC3H3, SNTG2, TBXAS1, FLYWCH1, ACACB, PTGDS, CLPX, ADARB1, EDIL3, GRIN3A, OPCML, IL16, HCRTR2, KATNAL1, KCNH5, BCAT1, AKAP6, PALD1, ARHGEF4, ZPBP, ZCCHC17, CAPN5, TEKT5, SNX14, KCNQ5, CHN2, HIKESHI, CDH9, CACNA1C, MROH7, MYO3A, CHD6, DTNBP1, EFCAB13, INPP5A, KCNA6, ASB1, C2CD2, KIAA2012, MAML2, APOC4, LRRIQ1, ITGA1, RRP15, SI, USP27X, MED15, EPB41L2, STAMBPL1, RASGRP1, MAP3K4, CD109, HEATR3, PLPPR5, NIBAN1, LRRC24, RB1, SMCO2, RNF180, PAPSS1, MAGED1, ST3GAL1, BTBD9, CTBP2, GRAP, NRXN1, BAAT, MME, DHX8, DSC3, TBC1D22B, TBC1D19, UNC5D, NLGN1, MBD2, LARS2, PRDM15, PDE7B, ZHX3, TTC7B, BDH2, PACC1, GTF2E2, KLHL4, ELOVL2, CHST15, ABL2, FBXL17, PVRIG, TMBIM1, RBFOX1, LPAR3, CLRN1, ABLIM2, GALNT1, AGBL1, TMEM117, PLA2G2C, MERTK, SPPL3, PHLDB3, MAN1C1, RALYL, FAM124A, MYT1, NELL1, KLHL18, STXBP4, KRT222, MAPRE1, PDE4D, SLIT3, CLCN4, GLT1D1, LHFPL3, RUNX1, SLC34A2, SFMBT2, KLHL36, VPS50, PLEKHG3, GAB2, SLC25A21, PTPRG, ZNF835, PPIF, DHX40, HLF, GADD45A, TEAD1, FSHR, GDA, SGMS1, DPP10, MPP7, MRPS23, VAV2, PCDH19, ACSL1, TSHZ2, MMRN2, SLC27A5, TMEM266, ARHGAP15, AMPH, TSN, GPM6B, CACNG3, GPR141, MEGF10, DCHS2, GABARAPL1, HRH1, BMPER, SPP2, CNTNAP2, TAFA5, SGO2, TMEM135, PRDM6, RILPL1, DRC1, APC, SPACA4, MTCH2, EPB41L4B, MYH2, BACE2, CASK, KIF16B, AP1B1, DHRS12, REXO4, NFIA, CACNG5, LIFR, PCLO, PEX1, PRKD1, FER, RGS7BP, MGST3, EDC3, LRRC32, SNX9, TENM4, SFT2D1, IQSEC3, FAM167B, SHISA6, ZNF280D, DPT, ST3GAL2, LRP4, TRRAP, ASCC1, TP63, SFMBT1, HGFAC, EPHB4, ARHGAP25, TBCEL, IL3RA, SLC7A11, KIF26B, EML6, TRMT61A, BNC2, CLDN16, SYN3, UPF1, ST3GAL6, NEO1, KIAA1549L, USP42, KCNMB4, DLGAP2, BRSK2, XCR1, HSD11B1, GLG1, TRPM8, HPCAL1, A4GALT, RNLS, KCNMB2, ITPKB, ARHGEF10L, IRAG2, TOM1L2, COLEC11, SEMA5A, LPGAT1, ENOX1, PLS3, TSPAN15, MID2, CDH12, PRKCQ, NGEF, TFRC, ASPG, BCL2, NGFR, MPRIP, TBC1D32, PHACTR3, ZSWIM6, MOB2, COLQ, ARHGAP32, GRM1, PNPO, PTK2B, MTSS1, MLPH, NPAS3, ZNF532, CTCF, PPP2R2B, SLC18A2, COL25A1, EPS15, RLIG1, SYNJ2, ZBTB45, OBI1, HMGCR, DYNC1I1, CTLA4, SLC25A31, NCEH1, TAF2, RAPGEF2, RBMS1, DGKI, FNBP1, ADAMTS3, PARD3, TECTA, PRKDC, PRDM5, SPACA1, CACNA2D1, HS6ST3, PSMD7, PKHD1L1, SEC24D, EPHX2, GNG7, DRAXIN, ZEB1, ERP29, MYPN, SH2D4A, FUT9, CD81, SLC60A1, TTC7A, ERG, CENPI, NMT1, DARS2, SCN8A, KCNH1, MAP2, LNPEP, COL22A1, ABCC6, KCNJ16, MACROD2, PPFIA1, SBK3, NFATC2, ALG13, GLUD1, ATG4A, OAT, RAVER2, ARHGAP8, ST8SIA1, TPST2, DEPTOR, MSRA, SEMA3E, OVCH1, STK40, GPRASP3, RPS6KA2, ZFHX3, PCDH1, BRD3OS, DOK5, MARCHF11, ADCY7, NT5DC4, GPC1, EYA1, CERT1, ZNF804A, GRIP1, AKT3, PLCB4, LNP1, PDIA5, GPR63, MATN3, COBL, DCBLD2, CHSY3, NAPG, ASAP2, PHKB, MYZAP, PEG3, ZNF169, RHOBTB1, DSCAM, SGTB, CRPPA, PHF20L1, FBXL7, RAB37, LRSAM1, AOAH, PTPRT, SACM1L, TARBP1, PIK3C2B, GNG4, TENT4B, TTLL8, GRAMD1A, KLHL13, SLC4A1AP, ACKR5, EPHA3, ARSB, CDC123, HHAT, MIOX, MCF2L2, KALRN, RCSD1, RPS6KA1, DIAPH2, PPP1R13L, LGALS8, USP25, DCT, COL13A1, ARHGAP23, RAPGEF4, ATG7, PDX1, SCN7A, ISM1, FBXW8, KLHL25, CALB1, CNNM4, AFF2, PDIA6, ACSS3, ARHGAP6, LAMA2, ZNF804B, PIEZO1, CENPP, LANCL1, POLR1A, MTMR7, MYO1D, UBE4B, EEPD1, ANK1, PHEX, CACNA1A, THSD7A, SLC7A7, RNF130, PAPPA, PRRX2, CAND2, CFAP47, CDKL5, ARPC1A, ALPK2, RIMS1, OSBPL3, RAP1GAP2, HEPH, LIPI, LRP6, WIPF1, STOX2, CNTNAP5, MVB12B, TSPO, RBM18, GRK2, ARHGEF26, PARVG, KRTAP29-1, SLC1A2, ATP5MK, AK5, SLC26A7, ALG5, WNK2, PTCD2, RAB20, UBE2E1, PLCB1, IL1RAPL1, PLXNA2, BCL11B, DOCK4, NOX1, SORCS2, PHF20, MPHOSPH9, EPB41L4A, DNER, EPN2, PTGIS, ZNF652, ALK, CLDN14, OPHN1, TRAF1, SLIT1, C1QTNF3, PTPRQ, GAK, SGSM1, FGF13, EVL, CDH1, SEMA3F, CNPY1, DKK2, RAB7B, SYT1, CRYL1, MPPED2, RHOJ, NAA16, HEG1, THSD4, CDRT4, RALGAPA1, ARRDC5, TEP1, HSF2BP, CTDSPL, UBXN2A, KLHL26, TRPC6, MTMR3, STAB2, WIPF3, VGLL3, CPE, LYRM4, MYH13, ALPK1, DCPS, NCAM1, RARB, CHSY1, PARG, TMPRSS15, SEMA4C, RMDN2, CLEC14A, USP13, LRFN5, GLIS1, CEP83, KLHL14, PLPP4, EXOC4, DLGAP1, ENG, UEVLD, SOX30, MMP16, TDRD12, DDX31, DRGX, ANO3, PRR5L, SEMA4D, PPFIBP2, SOAT2, PAQR8, ZNF275, NTF3, LY86, TRIM26, KLC3, B3GALT1, FAM222A, RNF216, CCDC175, ADGRL4, ATRNL1, SLAMF7, FAT4, GATAD2A, MAST4, SLC6A20, SFXN5, SLC5A8, CD226, FRMD4B, SGPP1, TEX2, SELENOF, ELMOD1, SLC38A9, TMTC1, DNAH10, CWC27, RHOG, THNSL1, GPATCH2, NAP1L1, IMMP1L, ALKBH4, QDPR, UNC13C, COL4A1, RTN4RL2, TGM3, SCN11A, CUBN, ESRRG, KANSL1L, TFR2, IFT54, VWC2, GLIPR1, CALD1, ITPK1, NRK, FSTL4, GABRA3, RAP1GAP, RUFY2, MYO1B, R3HDM1, MAP4K3, CACNA1D, CEL, SLC6A3, TMEM25, CADPS2, PCBP3, IQCM, GPHN, ITGB4, LMF1, ADAMTS18, NYAP2, LRRC1, LAMC1, HOGA1, PHF7, USP24, ZBTB18, SGK3, PDE2A, PRELP, WDFY1, DLG3, PLXNC1, PARD3B, PRKRIP1, CRIM1, SCD5, CFAP43, KIF13B, SVEP1, EIPR1, TACR1, NOVA1, CCDC187, GADL1, RIPOR2, WIPF2, BSND, MYO7A, DOK2, BMPR1B, SPATA13, FGFR2, ATXN3, MCOLN3, LRRC4C, WDFY2, HERC3, GAS6, PDE4B, TRPV3, ANAPC1, CCDC178, CCDC85C, DNAH5, MASP1, CELF2, SSH2, IDO2, MTA3, KITLG, GALNT17, STAT3, UVRAG, GPSM1, EEFSEC, TIE1, SLC8A1, CA8, ZNF483, SLC39A11, SH3YL1, BCHE, NR1H4, JAKMIP3, C2CD5, SPTLC3, PIK3R5, GRM5, MINDY4, PCDH9, ACTMAP, ANKS1A, IKZF1, RPGR, ETFDH, VPS53, TBXA2R, SHANK1, WFDC1, GPM6A, TES, MYLK, STK32A, CERS3, LRRC31, PDGFD, ZBTB16, MYO3B, SAMD4A, KCNH8, PRKCH, FBXO42, TRPM3, CADM2, RASGRP3, TDRD15, ARRB1, CACNB2, FBXL2, OSTN, NSD3, ADGRE5, SLCO1A2, TMEM132C, USH2A, ACTN2, TAFA2, VRK2, OXSR1, ZBTB46, SWAP70, SLC13A5, ITPR1, BANP, RAB3IL1, EDA, ZNRF2, DOCK10, GABRB3, RASSF4, SMARCC1, QTMAN, GRIK4, DLL1, RSPO3, TNFRSF1A, TRIM36, AFAP1L2, PANK1, PITPNM1, NSMCE2, WDR25, MARCHF3, NRCAM, CORIN, ANKRD31, SCN1A, WFDC11, SDK2, TIPARP, CDH5, PLAT, PPP3CB, NKAIN2, GPC6, MARK1, DGKQ, FAM110B, CLEC16A, MIPEP, SDCCAG8, MAK, C1QTNF1, SLC5A6, NEDD9, MKRN2, SYT6, RNF146, PCED1B, FOXN3, DUSP3, POU2F3, DNAH9, ETS1, HAS2, TARS3, ECE1, DPYD, SPATS2L, IL1R1, AP4B1, FLT4, BPTF, SHANK2, TMEM191C, MYO5A, KIF26A, SLC24A3, SAMD14, TTLL1, PALLD, FANK1, TMEM221, ATG3, BBOX1, KIAA0319, TRAK1, FHL5, MAGT1, PPARG, KYNU, GABRG3, PDZD2, PLAC8, CEP170, SIK3, UNC5B, CYTH3, RIN2, CDH4, NAALADL2, NEK6, P4HA2, SUN3, KCNQ3, IL13RA2, TRMT2B, FILIP1L, SCAPER, PHF14, CAMK1D, ITGA9, LRP12, SSH1, SNX19, EFCC1, RAB11FIP3, PREP, RGS5, HDAC7, CD93, ECHDC1, SPX, SYT2, KCTD19, TMEM263, SHROOM4, SOD2, TMPRSS2, TXNIP, ASCL2, HS6ST2, ARSG, DCLRE1A, RIN3, PER3, VAX2, MAP6, UNC5C, KCNMA1, PHF21B, CAPZB, GUCY1B1, ELMO1, MGLL, SYN1, NEIL3, MTMR12, TRHDE, GTF2H3, HSD17B11, PTPRC, CAMK2D, SSBP3, SLC14A2, GFPT2, ARHGAP31, LMNTD1, GFRA1, UMODL1, KIF13A, SENP7, DRD2, OSBPL5, TNIP1, F8, CSRNP3, SMIM36, PPM1H, SDC1, NCMAP, SVIL, BRINP3, METTL21C, HCN1, GRK5, PAM, FARS2, MICALL2, MC4R, INAFM2, NUDT13, PTPRZ1, SLC22A1, CFAP90, CCNY, FIG4, CDK14, PRKG1, LRRTM3, CMSS1, CBFA2T3, GNG12, MAP1S, NEK7, VIPR2, RFFL, PARVB, MTCH1, ADCYAP1R1, PRKCG, WWP2, ZNF354C, AIM2, COL9A1, ACAD9, MED27, MICOS10, ANKS1B, GRM8, PLEKHO1, CTNNA3, ACYP2, B4GALT3, MCTP2, RASGEF1B, SLC8A3, DHX32, SANBR, NCOA7, NTNG1, SIPA1, ATPSCKMT, ARSH, TSPAN2, TMTC2, HYDIN, CNTN3, TNNI3K, DNASE1L3, CLXN, STK3, GRM7, ABTB3, SIRAL1, TBC1D4, FBXW7, ANKFN1, AMOTL1, LHFPL2, ADAMTS6, USP49, RABL6, HAAO, LPIN2, SND1, SCRN1, TINAG, DMD, STPG2, SEZ6, ALDH5A1, FLI1, PPP1R12B, PAG1, AJAP1, ESRP1, DAAM2, AKAP9, HMGXB3, CSMD3, LMX1A, CCDC93, SEMA6D, PKD2, RBMS2, SLX4IP, GAS2L3, CACNA1S, ASIC3, CA5A, ADGRB3, CLYBL, DYRK1B, PXDN, MPDZ, NAV3, TTC9, PRICKLE2, PXN, UMAD1, FAM117A, TNFSF10, TAX1BP1, GRIK2, FARP1, COL6A5, YPEL2, TMEM26, SHISA9, CEP126, MYCT1, F2, TRAPPC8, PDE3A, MEP1B, MIER3, USP36, NUP62, NXPH2, E2F3, SCTR, PARM1, ARHGEF2, MYO18A, SNAPC5, CDA, CORO6, IQCJ, ATOSA, TCERG1L, CREB3L2, ZCCHC24, ANK3, TCF7L1, UNC80, GPAT2, MCC, AGPAT4, GALNT9, TNFSF4, CLMP, PPP6R3, VAT1L, ARHGAP17, SARDH, IL1RAP, ZFP3, GATA4, SYTL5, SLC2A5, THSD7B, AP2A2, RCC1L, ABCG2, ABI3BP, FAM81B, ASNS, REXO5, SLC43A2, TTC6, SLC9A1, SNAP91, IL34, FREM1, SPINK14, ATP2B2, PHACTR1, UBE2E2, PRRG3, RCAN2, OGT, COL4A3, MECOM, AURKC, SYT13, ATG5, SMCO4, LRRK1, CEP112, CDH13, PKP3, OXNAD1, PTPRM, GNA12, CSMD2, RGL1, ZNRF1, SH3RF2, FGGY, ODAD2, CYP2A6, LINGO2, COL5A2, NBDY, RAPGEF5, ADCY2, ERICH3, DHCR24, PCP4, GLIS2, YIPF1, TRAM2, TPCN1, RPH3A, ARID5B, BRAT1, AGPAT2, AGK, PRKAR1B, MSH3, NRP1, IGF2BP1, KCNK10, TANC1, LMAN2L, CLDN18, MB, LRRC70, ARHGEF9, PHTF2, SLC22A3, ARHGEF28, PAK3, UGT2B7, RYR3, PLXND1, CMIP, LRCH1, RGS7, DCAF1, SMAD1, CCDC91, RALB, MYO18B, RIMKLB, GDPD1, CFAP299, NOS1, DGKG, LAMP5, MUSK, NXPH1, TDRD5, SKOR2, U2AF2, CD34, COL19A1, ZMIZ1, ANGPT1, SRGAP1, CHKA, MGAT4A, ROR2, IGSF3, VIL1, PSD3, GAS7, LRP1B, SLC7A1, SEPTIN11, HOMER2, FAP, GDPD5, REEP5, DGKE, PECAM1, FNIP2, SIRT6, MORC1, SKAP1, SPARC, NPSR1, SYNE1, STAT5B, TNFAIP3, SLC6A6, SSPN, PGPEP1L, SCUBE1, RAPGEF1, DACH2, CYP19A1, DOCK1, ACOX2, SH3BP5, FOXRED2, DPYSL2, KCNC2, HTR4, EPHB1, ALKBH8, FAM163B, MALRD1, KCNA3, BRINP1, NRAP, CNTN5, LRRC42, PDE1A, CYRIA, IL1RAPL2, ASB5, NOTCH1, CACNA1B, HOOK3, VGLL4, PLA2G6, GABRA5, ACO2, ARHGAP35, APOOL, NUP160, STN1, ZNF521, IL31RA, S100A2, SOHLH2, VWA8, KHDRBS2, ELAVL4, MAGI1, DNAI2, NEDD4L, PIBF1, NELL2, SGCZ, HS3ST2, TENM3, CENPW, THADA, GRHL3, LUZP2, NHSL2, RELL1, ZNF711, VSIG4, AFG1L, EGFL7, CPA6, SPHKAP, TMLHE, VANGL1, CDK2AP1, PPP1R12A, LCLAT1, TARS2, CERKL, PREX2, ADGRV1, GRIA4, PDLIM5, LRRC8C, HIPK2, PLXDC2, HPD, RASSF5, ARHGEF7, BNIP2, DYSF, COL14A1, RASSF2, NLRP2, SH3KBP1, KHDRBS3, HSPG2, ADAMTS13, MAP3K5, SASH1, EXOSC10, RAC2, UBASH3B, TASP1, ARHGAP44, ADAM28, ANTXR1, LEPR, TMEM108, CYS1, NFAT5, RXFP1, DEDD2, TMEM207, TESMIN, IRS4, RNF38, RIMS2, PRKCE, SLC15A1, MAP4K4, AP5Z1, SPATA16, CD207, KCTD16, PBX1, GPR158, NTM, BFSP1, GIPC2, VEPH1, LRRC53, PCDH7, MFHAS1, CLCN3, KCNAB1, NEK11, ZNF444, DEK, RNF150, TMEM45B, RASSF8, ATP11A, GSDME, SLC22A14, NRBF2, HECW1, PIGK, GALNT13, MRPS6, SLC13A3, MXD4, PCDH15, MYRIP, DTNA, LHFPL4, ADAMTS2, SPAST, TTLL6, COL6A6, TMEM178B, RNF128, SEMA4B, ROR1, LGR6, CNOT12, HSPA12A, SPRYD3, GCSAML, SEMA3C, ME3, MYT1L, PLXNA4, TMEM51, GCLC, ABCA4, KCNJ2, PLEKHA2, COL18A1, SGK1, IKZF2, RAB3C, TMEM40, GRXCR1, TNFRSF11A, LRRFIP2, SLC25A46, SEMA3D, MTHFD2L, SPDEF, ESYT2, ME1, IGF1R, PDE4DIP, UGCG, RNF186, DSP, PPFIA2, TMEM232, SYT9, MAPK10, TBC1D23, ADAMTSL1, TLR3, ECM1, ATP2C2, CASQ2, ANO1, NAV2, PRIM2, ASAP1, MTMR8, ELOVL6, EPHB2, KCNIP4, CPNE5, RNF144A, APBB1IP, PRKN, TRAPPC9, ADAMTSL2, ARL13A, NR2C2, GYPC, EPB41L5, RORA, ARHGEF10, RBPMS, SPOP, MFSD2B, SGIP1, TAFA4, RGS3, PAX8, CAPNS1, TBC1D22A, POF1B, FSTL5, AKAP13, SSTR5, NPEPPS, TNS1, MDGA2, PDE10A, SH2D4B, LRRC20, VSIG10L2, GALNT14, KCNJ6, SLC20A1, ADAMTS12, SACK1E, PRIMA1, LOXL1, KCNK1, AUTS2, YIPF7, SYN2, COL21A1, SH3TC1, WDFY4, METRNL, SGSM3, CTNND2, S1PR1, PIP5K1B, PAK5, RASAL2, UNC45B, EXOC3L1, NBEAL2, FBXW10B, AKNA, PFDN4, GMPS, ADAM22, EXT1, CSMD1, EXOSC1, CERS6, DENND3, CSPG4, TENM1, RAI2, AVEN, POC1B, NRXN3, NT5DC3, ZDHHC14, TMCO1, TMOD3, HS3ST3A1, MBNL1, F13A1, TMEM64, FAM81A, WNT9B, NXPE3, ITGBL1, COL28A1, ADK, ARHGEF38, KCNK18, ARHGAP24, EPHA2, GALNT18, OTUD7A, TXNDC11, PCARE, ZCCHC14, IFTAP, POSTN, AGBL4, TRAPPC3L, TFEB, ERBB4, FCHO1, PCGF3, PRR15L, SERPINA10, OSBPL9, PPFIA4, ZDHHC3, PODXL, ANKRD6, ARID1B, NFIX, TRIM3, APBB2, CHRNA2, LNX2, ADAM12, GUCY1A2, TMEM176A, FER1L5, HTR2C, DIPK2B, SIPA1L2, WDR59, LRRC69, FGFR3, CMYA5, SERINC5, AK8, PTPN3, NR5A2, ZNF461, FBLN5, ANXA3, ZZZ3, OLFML1, KIAA1217, TRAF2, ICAM3, QKI, TTC28, JADE1, DNAJB6, WDR89, GARRE1, C1GALT1, KCTD12, FMN1, TNS3, HGF, VSNL1, LIMD1, SOX5, GP1BA, ZFPM2, CPNE4, SLC35F3, MAL, COL23A1, TMIGD3, RASGEF1A, WWOX, PREX1, CYFIP1, HHLA2, PALM, TRPC5, SPIDR, PPP1R36, SORCS1, MYO5B, LDB2, GRB10, FAT3, CSTPP1, CTNNA2, CALCR, AFDN, EPHA5, CELF4, EPS8L3, ODF2L, CDH8, ATP9B, ATP6V1C2, TRDN, CLEC3B, GRIA3, HS2ST1, ALX3, CTTNBP2, PSTPIP2, CNOT6, RGS12, JAK1, MAP2K1, ZNF385D, STRN4, INTS8, TRABD, SLC37A3, GRID2, UTRN, GINS4, SHOC1, VEGFA, FAM149A, GRIK3, BTNL9, VIM, MAP4, CDH18, HDAC9, PLCD1, DBT, GALK2, MORC4, CADM4, GPR45, EFCAB11, LRMDA, TMC8, FHOD3, TCF4, FANCC, MCF2L, FOXK1, GIT2, CARD14, GAP43, RSRC1, PEX7, SLC39A13, SPART, NEBL, SPAG16, TMEM123, DST, GSTA1, INPP5B, TLL1, ST6GALNAC3, FHIT, LYRM9, PARP4, INPP5D, LAPTM5, STK39, AOC3, ASB10, POLG2, SH3GL2, DNAI7, ADAMTS16, ANKLE2, PLEKHA8, TINAGL1, ZRANB3, VWA5B1, ZNF423, WDPCP, ITGA3, PRR29, PARP12, PCNX2, PTPA, REEP3, FBXO32, MYO10, ASTN2, SDC2, FRMPD4, DSCAML1, COL24A1, VPS4A, APLNR, TXNL4A, MOXD1, FRMPD1, ARHGAP42, CADPS, RBFOX2, COL4A6, NLRP5, ENTHD1, PTGER3, LASP1, ZFAT, BATF, RARG, ZMAT4, DNAH14, SLC12A7, ELOVL7, EFCAB6, OSBPL8, SPMIP2, DZIP1, FBXL18, CCDC40, DERA, KCNJ15, IQGAP2, ARMC2, CMTM7, FRMPD2, RBM41, LYPD6, CFTR, ESAM, VAV3, STX3, ARHGEF33, PTPRS, CDK15, EARS2, DOC2B, NHSL3, PRKAR2B, PPP3CA, PPP1R1C, KCNN2, DLGAP4, CNKSR3, ATP10B, SCN9A, ACADM, CCDC60, LAPTM4B, TRIM40, CTNND1, PMM1, ZNF462, CMBL, PALM2AKAP2, NRG1, ETV6, SPTB, HMCN2, ITPR2, RIOX2, SIM1, PRTFDC1, COL4A5, SLC13A1, TMC5, XXYLT1, TMED8, IGF2R, LPAR1, OCA2, SH3D19, NRG3, CREB5, LDLRAD3, OSBPL6, GON4L, CRTAM, ZNF408, STK32C, LRRC3B, RPL22L1, CRTC1, ASIC4, NEK10, LRBA, PRKCA, SFRP1, BCAR3, USP30, TGFBR2, CYRIB, FOXO3, RAB5C, FGF14, ANXA11, LETM2, ADAMTS20, DLG2, GRIA1, REPS2, GABRB2, FMN2, RPH3AL, APP, ANO4, SAMM50, DIRAS3, USH1G, PACS1, ANO2, SLC10A7, NISCH, SEC14L1, CBY1, CLIC5, USP12, AUNIP, OLFM1, INTS3, ZFP42, NOX4, PXK, ATF6, SRGAP2, PRKAG2, TEX9, ENDOV, MAP3K1, ZNF790, SORBS1, PTPRO, PRAG1, TMEM163, DYNC2H1, NOL4, SMYD3, PGS1, BANK1, TECRL, LOXHD1, SH3BP4, FRMPD3, STON2, MARK4, PHKA1, GABRA2, SMAD3, SMG6, FAM178B, FAM110A, P2RX3, MAP3K15, RIMKLA, CDC14A, CSGALNACT1, RYR2, PRUNE2, MRPL50, GPC5, DYM, KCNIP3, SLA, TET2, NTN1, LAMB4, HTR1E, TBL1XR1, HIVEP3, IMMP2L, MILR1, PCDH11X, TNFAIP6, MMP25, MAD1L1, LCA5, ALAS1, SLC5A1, BEX4, ZCWPW2, TMEM140, EYA4, PCYT1B, POLA2, ALKAL1, TBC1D9, WSCD2, B4GALNT4, VAC14, EFNB2, FANCL, SH3RF3, KCND2, SLC39A12, PLD1, ZMYND8, PHKA2, GPRC5B, GREB1, BRINP2, TBC1D8, PTPRD, NEGR1, PEX5L, CLHC1, TBC1D5, MYO9B, PTPRN2, PCCA, CRYBG1, ABLIM1, C4BPA, ARSL, CD274, SMAP2, PARD6G, LSAMP, DOCK8, BCAS3, UGT8, SPTBN1, SLC20A2, TSKS, HOXB1, LINGO1, EPHA6, UNC93A, ART4, JAKMIP2, FAM135B, TPRG1, MAP3K7, MRPS27, ANAPC2, SDC3, MID1, MAPRE2, SH3BP2, EXOC3L2, MYH14, EFNB1, ARHGAP22, FLVCR1, RGS17, NCALD, RALA, HNMT, ZNF81, PLPPR4, ADAM8, LPIN3, TMSB15B, SHISA7, ENAM, NCAM2, MKLN1, VPS11, CNBD1, SDK1, PATJ, SHISAL1, CFAP46, KCNK12, HIP1, DOCK3, FBXL13, ADGRF3, SP2, KCNQ2, LAPTM4A, MPP2, MAPK1IP1L, TAF3, TAFA1, ZEB2, LPCAT1, PLEKHM1, ANKH, ARHGEF6, TMEM132E, PTDSS1, ZNF536, NMBR, TNFRSF19, ELAPOR1, CACNA2D4, COP1, RALGAPA2, DMGDH, EPB41L3, PKHD1, PDE8B, PPA1, TCN2, PPM1L, CHRM3, SEPTIN9, MYMK, DBH, STON1, IFITM10, CFAP70, MDN1, STKLD1, FYN, SNCA, MNX1, COL26A1, ANLN, PABIR1, DISP1, CRACDL, ASB2, NALCN, FBH1, MRTFB, STAB1, AMBRA1, HS3ST5, FMO1, ABCB11, WDR7, TRPV1, LRFN2, GNA14, PRDM11, HGD, PDGFC, SCN4A, FER1L6, MCM8, SNX29, AGMO, NALF1, PARN, NIPAL2, PLEKHO2, TBX5, DNAH3, PACRG, FBN1, ATOH8, SMPX, ADAM18, FAM117B, CACNA2D3, MTUS2, CCDC88C, CD86, ROBO2, PTPDC1, RELN, ANO6, LRIT1, KIAA0930, SLC35F1, LPP, BMP2K, ASXL3, DIRAS2, GUCD1, BICC1, BTLA, RAMP1
Column: NIHMS2117496-supplement-Supplementary_Table_S7.csv--gene

Paper: PMC12668269 (part 1 of 2)
